Paper: PMC6825895
Gene lists read by software from the paper's tables and supplementary files (Rummagene). Names were converted to human gene symbols, whatever the organism studied; row order is not kept.

Column: v1.xml-Table_2-Gene
Genes (21): ACACA BAK1 BCL2 CCND1 CDH1 CDH2 CDKN1B CHEK1 ERBB3 FASN HSPA1A JUN MYH9 PXN RAD51 RAF1 RPS6KB1 RPTOR SERPINE1 SRC YBX1
